Gene lists read by software from the paper's tables and supplementary files (Rummagene). Names were converted to human gene symbols, whatever the organism studied; row order is not kept.

Genes (10): RBM19, RBM15, SCAF8, MAK16, RBM14, RBM11, RBM20, RBM18, RBM17, RBM12
Column: v1.xml-Table_1-Sample_ID

Paper: PMC4112364
